Paper: PMC11061611 (part 5 of 10)
Source: Rummagene, which extracts columns of genes from supplementary tables. Genes are given as human symbols even where the study used another organism, and not in the table's order.

Column: cd-23-0857_table_s4_suppst4.xlsx-Epithelial_normal-pEpi2_N
Genes (94): PGA3 PGC NHERF2 NUPR1 PHGDH GSTA4 SRPRA NBPF12 PRDX4 PEBP4 BNIP3 GABARAP RNLS PLPP5 NR2F2 TMEM97 UGT2B15 SSR3 SCUBE2 ACP5 PLTP ALDH1L2 MT1E SSR4 LIPF FMOD SPCS3 SLC1A2 HERPUD1 TMEM59 TENT5C GAMT CRELD2 WDR86 CST3 VKORC1 REEP5 B3GAT1 IGFALS DUOX1 PAIP2B CIRBP SEC61B LEPR DCXR CXCL17 PGA4 POU2AF1 GNMT GSTM3 IRX2 CCKAR CCPG1 SYTL1 PDILT SPCS2 RARRES2 HTR1E AZGP1 CHIA GPRC5C BHLHA15 NUCB2 MT1F PSAT1 FKBP11 IRX3 TMED6 LRRC17 CA9 C16orf89 GPER1 NUPR2 MT2A SEC11C SBSPON CELA3B PTP4A3 SCTR KRTCAP2 MT1X PGA5 LRRC26 SEC62 PDIA6 ACSM3 DERL3 ATP6V1G1 POPDC3 PDIA2 SERP1 CLPTM1L XBP1 MT1G

Column: cd-23-0857_table_s4_suppst4.xlsx-Epithelial_normal-pEpi3_N
Genes (79): FNDC3B KANSL1L C1S GULP1 CACNG7 TTC6 ROR1 NAALADL2 ARHGAP24 KIAA0319 CHST8 CHLSN TEX14 CFAP96 PCDH9 LINGO2 PIK3C2G CDK14 SLC8A2 POU2F2 ITGAM TMTC2 SLC26A3 PTPRK CHRM3 CCDC200 PDE4D HOMER1 RASGEF1B TRIM72 UBE2H PDE4C LRRC23 SIK3 TEAD1 PNLDC1 MBNL2 JAZF1 CDKL3 MAGI1 TESK2 SORBS1 FBXL18 MCU FOXP1 AFF3 PLCB1 DDR2 CEMIP2 IQCN PPP3CC INTS6 HS6ST3 CATSPERB LINGO1 SEMA4A LARGE1 EFNA5 SMIM41 BTK NAV3 FUT9 QKI PCCA LAMA2 SAMD4A KCTD8 SNTB1 IGF1R RFX2 ZBTB20 MECOM ZSWIM6 FHIT LRMDA HS3ST4 FGF13 ARIH1 PRKCG

Column: cd-23-0857_table_s4_suppst4.xlsx-Epithelial_normal-pEpi4_N
Genes (76): PGAM2 RGS17 ABCC9 GHRL ACSL1 EYA4 SLC8A1 BHMT KIF5C GDAP1L1 PTPRT SNAP25 NPAS3 TRPC4 S100A1 KIRREL3 RAPGEF4 KCNMA1 FAM135B RBP1 SLC5A8 FBN1 LMCD1 RTN1 LY6H VWC2L SYT4 CACNB2 LRRTM4 TMOD1 SDK1 NKX2-2 DSCAML1 NNMT MMRN1 PCSK1 STMN2 TMEM132C AGBL4 SCGN WNK3 NR4A3 SRRM4 VWA5B2 SLC12A5 SLC16A12 VSTM2L ZNF331 CACNA1B GPC5 ROBO2 MARCHF11 CADM2 SERPINA10 GPR119 INA DIRAS2 AOX1 RIMS2 NSG2 KLHL1 PPP1R1A SNTG1 MBOAT4 ANKS1B PDE10A BGN CDK5R2 SMOC1 EPHA5 GC CFC1 SUSD5 GALNT17 PDE8B PTPRN

Column: cd-23-0857_table_s4_suppst4.xlsx-Epithelial_normal-pEpi5_N
Genes (96): NME2 RPS29 RPS4Y1 SLC25A6 RPL24 TMEM238 RPL8 RPL7A RPS28 RACK1 PPP1R1B RPL10 RPLP1 FAU RPS27 UBA52 RPS19 RAMP1 RPS3A RPL5 RPS3 EEF1G RPL26 NOP53 LSM7 RPL37 RPL22 RPL29 ATP5MC2 RPS11 RPS16 RPL13 RPS23 RPS24 RPL27A APRT RPS6 RPL14 TRIM54 NACA RPL11 DNPH1 RPL9 PTRHD1 RPLP0 RPS2 RPL28 RPS7 RPS8 RPL39 RPL18 RPL19 RPL30 RPL12 RPS26 RPS12 RPS25 RPLP2 RPS15A RPS9 RPL27 RPL36A RPS14 RPL38 RPS27A RPL13A RPL18A RPL31 RPL37A RPL21 RPL23 RPL4 RPL35 RPL35A TOMM7 RPS17 RPL41 RPS18 RPL32 RPS4X PFDN5 RPL36 RPL3 SNRPD2 RPL22L1 RPL10A RPS21 RPL15 RPL34 EEF1B2 RPS13 RPL17 RPSA RPS15 RPL23A RPL6

Column: cd-23-0857_table_s4_suppst4.xlsx-Epithelial_normal-contaminant
Genes (97): CXCL14 CYYR1 JAM2 FBLN5 LIMS2 C1S CXCL12 FBLN1 COL6A2 DCN LGALS1 TMEM119 HTRA3 HAPLN1 ECSCR LAMA4 COL12A1 COL4A1 PDGFRA MMP2 COL15A1 RBP7 EPHA3 MEF2C SPARC CAV1 FXYD6 BICC1 CD93 TCF21 BARX1 SERPINF1 EDIL3 TM4SF18 PECAM1 CNRIP1 TMEM100 LTBP2 RAMP3 PLVAP CCL11 PTGDS VCAN CYGB BHLHE22 COL1A1 NPFFR2 PLAC9 ABCA8 ADGRL4 KDR PLA2G5 SPARCL1 AEBP1 GGT5 COL5A1 PLAT CALCRL LHFPL6 LUM ENG TIE1 ISLR RAMP2 ERG RCSD1 OLFML1 VWF CD34 MXRA8 A2M CFH KLHL4 CLEC3B ADAMTS5 APOD POSTN EDNRB VIM COL3A1 CDH11 PODN FLT1 MGP EMCN GNG11 SCARA5 TWIST1 MFAP4 ROBO4 PPP1R14A CLEC14A DPT COL1A2 EMILIN1 CALD1 SHANK3

Column: cd-23-0857_table_s4_suppst4.xlsx-Epithelial_normal-contaminant_1
Genes (88): SPINK7 CLIC3 GLTP DYNAP ASPG SPRR2D SPRR2A S100A9 CALB2 SULT2B1 CAPN14 HOPX RAET1E MAL ENDOU ALOX12 IL1RN KRT6B EHD3 LY6G6C S100A16 SPINK8 CALML5 PRSS27 DIO2 SCEL CRISP3 S100A11 TGM3 CRABP2 SLURP1 GJB2 EPGN KRT6A KRT13 IVL SPINK5 COXFA4L2 PITX1 RHCG CRNN SLURP2 LGALS7B FAM25C ANXA8 CSTA TGM1 TMPRSS11E ALDH3B2 FAM25A PADI1 IL1A GJB6 S100A8 SERPINB11 TPRG1 KLK13 NCCRP1 FMO2 KRT78 KLK8 KRTDAP ANXA1 CRCT1 S100A14 SPRR2B S100A12 SPRR2E PAX1 CTNNBIP1 SPRR3 KRT4 MUC21 KRT6C ARLN SERPINB3 CALML3 CNFN IGFL1 SDR9C7 CSTB CIDEA TMEM40 SPRR1B TMPRSS11B SBSN SPRR1A CYSRT1

Column: cd-23-0857_table_s4_suppst4.xlsx-Epithelial_normal-pEpi8_N
Genes (100): ARHGAP11A CKS1B BUB1B H4C3 HMMR TK1 SAPCD2 PRC1 SGO1 SGO2 SMC4 MKI67 AURKB GTSE1 KIF20B HJURP NUCKS1 CENPA KIF14 KIF20A H2AZ2 TUBA1C CKAP2L RRM2 CCNB2 TMPO HMGB2 DTYMK AURKA RAD21 TOP2A PBK CENPF KIF11 BUB1 ARL6IP1 MAD2L1 TACC3 HMGB1 CDCA8 TPX2 PLK1 DLGAP5 TUBB TUBA1B FOXM1 KPNA2 DEPDC1 BIRC5 KIF23 HMGB3 ASPM CENPE TUBB4B CDK1 NUF2 NDC80 CKS2 NCAPG ZWINT PSRC1 SPAG5 CCNB1 NEK2 TTK PTTG1 CENPM OIP5 KNSTRN PCLAF CDC20 NUSAP1 TROAP CEP55 ANLN GPSM2 CCNA2 STMN1 KNL1 RACGAP1 CKAP2 CDKN3 CDCA2 KIF22 CENPW PIF1 KIFC1 KIF4A IQGAP3 H2AZ1 CCNF NCAPD2 UBE2C NCAPH MYBL2 HMGN2 UBE2T LMNB1 KIF2C CKAP5

Column: cd-23-0857_table_s4_suppst4.xlsx-Epithelial_normal-pEpi9_N
Genes (93): PKP1 FAT2 SERPINB13 PGD GPNMB DSC3 GJA1 RND3 KRT6B ZNF185 KLRG2 ANXA1 TACSTD2 TXN KRT5 DEFB1 CERS3 AOPEP AQP3 TINCR CSRP2 CALML3 BBOX1 CD109 KRT6A DSG3 S100A11 KRT15 GPR87 MRC2 KRT16 KLK8 GBP6 IL20RB PERP SERPINB2 LY6D CLEC2B RHOV A2ML1 FRMD6 KEL ALDH3B2 FABP5 ZNF385A LGALS7B CRABP2 SLC39A2 PTN THBD FGFBP1 CD9 CAPNS2 KLC3 CA12 KRT13 RGMA GRHL3 TP53AIP1 ADH7 MPZL2 ANXA8 LYPD3 VSNL1 GPR15LG RHCG PITX1 LGALS7 GYPC ANXA8L1 SERPINB5 TP63 TMEM40 SOX15 NOTCH3 KRT4 SFN ARHGAP23 DAPL1 HSPB1 TRIM29 SPINK5 DSP CLCA2 KCNK7 S100A2 TUBB6 EMP1 TMPRSS11A KRT6C NSG1 PAX9 ZNF750

Column: cd-23-0857_table_s4_suppst4.xlsx-Epithelial_normal-pEpi10_N
Genes (99): BCL3 SLC38A2 KLF4 RHOB FOSB EIF4A3 GEM HSPA6 CLK1 EGR3 CITED2 ID2 NR4A2 DUSP1 HSPH1 ELF3 UBB DNAJA1 ZFAND2A BTG2 BTG1 ZFP36 ERRFI1 H3-3B GADD45B KLF6 EGR1 ZC3H12A CSRNP1 NR4A1 BAG3 CCNL1 MYLIP NCOA7 CXCL2 NRARP MAFF AREG HEXIM1 ODC1 KDM6B TSC22D1 DNAJB4 FOS DDX5 PPP1R10 SERTAD1 ATF3 CBX4 BRD2 HSPA8 NFKBIA RND3 JUND PPP1R15A HBEGF PLK2 TENT5A RSRP1 ETS2 ZFP36L1 IER2 RASD1 HSPA2 JUNB TRIB1 HSPA1B IFRD1 IRF1 ACTG1 JUN IER5L HSPA1A EGR2 HSP90AA1 ADM CHORDC1 MCL1 PMAIP1 DUSP2 CCN1 DNAJB6 MYADM DNAJB1 UBC DNAJA4 CD55 IER5 ZFP36L2 NFKBIZ SOCS3 TNFAIP3 CD83 IER3 PHLDA2 HSP90AB1 ANKRD37 FOSL1 ZFAND5

Column: cd-23-0857_table_s4_suppst4.xlsx-Epithelial_normal-pEpi11_N
Genes (95): AGR2 NQO1 RNASE1 LAMB3 SLPI TFCP2L1 LGALS9 PKIB VSIG1 OSBPL7 ANO1 CAPN9 TFF2 AKAP13 RAB27A P3H2 CLDN18 VSIG2 BASP1 GKN2 TESC SLC5A5 CA2 RAB27B ABLIM1 CTNNBL1 B4GALNT3 GKN1 MLPH SOX21 SOSTDC1 MUC5AC FA2H MUC1 NKX6-2 IL1R2 LIME1 LYPD6B S100P ANKRD36C SFTA2 AKR1C2 TMSB4X ABCC5 FOXQ1 ATP2A3 GPX2 APOL1 DDX60 RFLNA LGALS9C SPINK1 TAGLN2 PLXNB2 OASL TRNP1 CTSE KLF2 EPS8L1 CYP2S1 TCEAL9 CAPN8 SULT1C2 BICDL1 ALDH3A1 ANXA10 GALE RASEF SLC44A2 AHNAK FSIP2 MUCL3 PSAPL1 TFF1 GALNT6 ANO7 AKR1B10 AMTN BLVRB REP15 TENT5A LGALS9B BCAS1 CYSTM1 EEF1A2 CLIC3 FAM177B SGSM3 CCND1 UPK1B SPTSSB SYTL2 FER1L6 FAM20A ERLN

Column: cd-23-0857_table_s4_suppst4.xlsx-Epithelial_normal-pEpi12_N
Genes (94): CKB CYFIP2 SCPEP1 ALDH1A1 PSAP PTGER3 NFE2L2 HRH2 AKR7A3 BOLA3 IDH2 MRPL41 CPA2 CD59 REXO2 ATP5PF APOBEC2 UQCRQ SLC25A5 GBGT1 RAP1GAP ATP5MK FXYD4 NNT ATP4B FNDC5 EIF5A2 ACAT1 PSCA SLC2A12 ATP5F1B GABARAPL1 TM7SF2 ISCU CHST3 KIAA1191 SIK2 DUSP4 ATP4A SLC60A1 SLC26A9 PRSS23 KCNQ1 ECHDC3 G0S2 LIFR KCNE2 SLC4A2 TBCA SLC16A7 GLUL MDH1 COX5A UQCRB SERPINA5 C18orf32 PXMP2 DNER GPC3 MPC1 CLIC6 FRMD1 TRIM50 CBLIF TBC1D14 COXFA4 CYB5R1 SLC25A4 COX7A2 PRDX5 AQP4 KCNJ16 VEGFB PBXIP1 RAB11FIP2 ETNPPL LRIG1 OXCT1 GPR155 COX17 ATP1B1 IGFBP2 RBPMS2 ATP5F1A PALM2AKAP2 SIGLEC11 PDHA1 TPD52L1 GHITM SYNGR1 NDUFB2 LDHB CKMT2 COX7B

Column: cd-23-0857_table_s4_suppst4.xlsx-Epithelial_normal-pEpi13_N
Genes (92): CLSTN2 SDK1 CNTN4 FSTL4 SAMD3 DACH2 SLC18A2 DPP6 CRTAC1 RADIL FGF14 SV2C PCBP3 FAM163A GABRA1 GUCY1A1 GDAP1 PAK3 KCNH7 RBPJL RAB3C KHDRBS2 FAM78B PARVB CAMK2B CDHR3 MAGI2 NALCN NRG1 NLGN1 RIMS2 SLC38A3 STXBP5L SLC44A5 LHX5 INSRR HTRA1 SLC2A14 CERS4 SH3RF3 DTNA ECRG4 CHGA KSR2 JAM3 CACNB2 PAPPA2 BEX1 GFRA3 ADGRV1 GALNT13 MTUS2 FAM171B PTF1A KCND3 ECE2 NOVA1 VSTM2L GABBR2 ST18 CAVIN3 ITGBL1 KIRREL2 CTNND2 ANO3 KLK11 CDH6 PLD5 AKT3 FMN2 IFI6 SMOC1 KIF1A RGS7 CCKBR DOK6 SCG3 ANK2 SLC35F3 ERP27 MAOB UNC79 PDE10A FAM163B DUSP26 P2RY14 SLIT3 HDC PDZRN3 TAFA5 KCNB2 KCNK3

Column: cd-23-0857_table_s4_suppst4.xlsx-Epithelial_normal-pEpi14_N
Genes (95): CLDN10 PDIA2 TFPT FAM3D HPN HLA-DPB1 CAPN6 LYZ FAIM2 CST3 LCN2 NPC2 TESC GOLM1 SUMF2 ZG16B TNFRSF19 NUCB2 TMEM98 VWA1 LDB2 MSMB KANK4 ELAPOR1 A4GNT MAGED1 CLDN2 LTF SRARP CD44 ETV5 HLA-DMA SOX9 COL11A2 SERPINA3 CD74 CD81 CTSF DBR1 MPZL1 BACE2 ANKRD22 PDZK1IP1 C3 SPDEF CITED4 CAPN12 MIA SHC2 MUC6 TMEM45A C12orf57 THBS1 PTPRZ1 TMPRSS3 CFB SNCA KCNN4 CADM1 TSPAN13 SLPI BPIFB1 CXCL3 AGR2 CGREF1 CLU EPHB3 CXCL2 C16orf89 GP2 HLA-DRB5 NPDC1 ITM2A STEAP1 COLGALT2 REG3A PDIA5 ATP6V1G1 ST6GAL1 WFDC2 FMOD ANXA5 C6orf58 DCHS2 SELENOM CREB3L4 PRR4 SERPINA4 AQP5 TFF2 REM1 NOTUM PDIA3 HLA-DPA1 SEZ6L2

Column: cd-23-0857_table_s4_suppst4.xlsx-Epithelial_normal-pEpi15_N
Genes (99): CRYL1 SLC67A1 ATP1A1 AADAC CBR1 EPHX2 MOGAT3 PEPD ACSL5 CDH17 MAOA DNASE1 OTC MGAT4B GSTK1 SULT1E1 DDC RBP2 GSTO1 HSD17B2 TKFC SLC37A4 SMIM24 CES2 MOGAT2 SLC39A5 TMT1B PIGR CYBRD1 SCP2 CYB5A GNA11 PYCARD MYO1A MGST3 SI HADHA VIL1 CFL1 CYP27A1 REEP6 BTNL8 CALML4 GSTA1 GLYCTK HEBP1 GPD1 SLC7A9 FBP1 LGALS3 ARPC1B TMEM256 SLC51B GSTM4 SLC35G1 AKR1C3 DHRS11 PCK2 CALM1 OAT FABP1 MAP2K2 GSTA2 LGALS4 XDH PPP1R16A DGAT1 CMBL HAAO KRT20 MME IDH1 SUCLG1 MALL SLC5A1 SULT1A1 SLC51A PSME2 CLDN15 PTGR1 MTCH2 SLC13A2 KRT8 ALDOB SLC2A2 PDZK1 BDH2 TMEM253 CHP2 AGPAT2 MTTP ACY1 KHK FABP2 FCGRT AKR1B10 PEBP1 ANXA13 UGT2A3

Column: cd-23-0857_table_s4_suppst4.xlsx-Epithelial_normal-pEpi16_N
Genes (94): SCG5 SCGN FEV ISL1 MTCL3 VGF PFN2 QPCT PAX6 DIRAS3 PDK3 SYT5 C12orf75 TAGLN3 ARX KCTD12 SEC11C UCN3 SUCNR1 TIMP1 PTPRN ERO1B TSPAN2 FFAR1 SCG3 CASR KIAA0408 LY6H PDK4 KCNT2 KCNK16 VTN PCSK1 TUBA1A NKX2-2 NSG2 HAP1 RFX6 SYT11 BAIAP3 HMGCLL1 IDS SEZ6L NEUROD1 TUSC3 PRKAR2B MAP6 SYT7 GNG2 GNG4 SSTR2 SHISAL2B CACNA1A CRMP1 SYT1 GPR142 RTN1 PAM RIIAD1 KCNK17 RGS4 TAAR1 CNIH2 KIF1A TMOD1 SPOCK3 CIROZ CES1 MYH10 NFASC CRYGD AK5 CELF3 VWA5B2 SYT4 CLTRN CALY PCSK2 INSM1 GAST MS4A8 DNAJC12 SCG2 CRYBA2 CD52 PEMT ELAVL4 CPE TMEM190 SCGB2A1 NKX6-3 PCSK1N MAP1B CHGB

Column: cd-23-0857_table_s4_suppst4.xlsx-Epithelial_normal-pEpi17_N
Genes (97): RPS5 ECH1 BOP1 EXOSC5 CCT3 SPCS1 UQCRFS1 TOMM40 TIMM50 PCBD1 RBPMS BAX NME1 KDELR1 SYNGR2 NPM1 TRIM28 MTDH CFD HSPBP1 KRT7 LSR AP2S1 PRMT1 EIF3E GSTP1 FTL SLC52A2 GFUS HAGHL IMPDH2 EIF4A1 FBL KRT18 ATF7IP2 ANXA2 AHCY PRDX1 KLK10 RPL8 PPA1 EEF1D GAL PAFAH1B3 PHB1 EIF3H MRPL13 GLIPR1 SELENOW PGK1 MRPL15 VDAC3 PPP2R1A ISOC2 GAPDH GPI TRAP1 UPK3B PABPC1 FXYD5 CD81 LAPTM4B THEM6 PKM PLBD1 CYC1 TBCB NPSR1 C1QBP HMGA1 TMEM147 NDUFB9 OLFM2 SRM SLCO1B3 NHP2 PRKDC RPL7 MRPS12 SPINT2 EIF4EBP1 PSMD8 TUFM RUVBL2 SLC27A5 PPIA EIF3K RABAC1 STOML2 UBE2M RPL18 LY6E GPX2 PSMC4 PUF60 ETHE1 EXOSC4

Column: cd-23-0857_table_s4_suppst4.xlsx-Epithelial_normal-pEpi18_N
Genes (95): MYO7B NMUR2 GSN COL17A1 MUC13 B3GALT5 MT2A EPCAM FMO5 MYO15B HEPH SLPI TSPAN8 SPATS2L QSOX1 CDHR2 FXYD3 ENTPD8 CHST5 MSLN ACHE TM4SF4 CEACAM6 ITM2C GPT CLDN7 PLAC8 PLAAT2 CCL28 MUC17 REG4 PHGR1 GPX3 LRP10 MISP MXD1 CTSE KRT19 SH3BGRL3 MMP28 HPGD CRIP1 SPPL2A PLA2G10 IFI27 SMIM22 H1-2 GRN VILL DSC2 C19orf33 CCDC68 PRSS3 TSPAN1 ADH4 TRIM31 RHOC KRT20 CAMK2N1 SHD MT1M MEP1A SULT1A1 MDK OAS1 SCNN1A IL2RG EFHD2 HOXB7 MT1H MUC1 TIMP2 TMEM54 H2AJ CDHR5 TST TFF3 NHERF4 GCNT3 ONECUT2 MUC3A TPM1 MALL GPA33 S100A6 TIMP1 POLD4 CEACAM5 MT1G TSPAN3 LGALS3 SMIM31 MGLL SERINC2 AOC1

Column: cd-23-0857_table_s4_suppst4.xlsx-Myeloid_B-contaminant
Genes (80): RAI14 PLXNA2 IGFBP6 DPP4 NAT14 PAGE2 BDH1 PKNOX2 GLCCI1 B4GALNT3 TNFRSF11A SUCNR1 ZNF474 ACP5 CRABP2 ATP6V1G1 ITGB3 C17orf113 SLC4A2 NDRG4 AHNAK2 ST6GALNAC3 SNX10 PTPN22 THOP1 MYO1B PPIC SYNGR4 ACO2 EHD2 NDUFS8 JDP2 VWA1 ANKH DGKI EIF3G FADS1 RAP1GAP F2R RGS10 GPR68 CTSK FAM20C COL5A1 AK5 FNBP1L STEAP1 NFATC1 SP6 MCRIP2 SH3GL2 S100A4 HSPB7 RUFY4 IGSF21 DNM1 SPARC KIAA0040 HTRA3 CREG2 SCD5 MMP9 AKAP6 ASAP3 PKN3 TCIRG1 SLC37A2 SLC9B2 HSD3B7 CRMP1 MAP1A STRADB COL27A1 REM1 OXCT1 HYAL1 WWC1 SHC3 SPR RIMBP3

Column: cd-23-0857_table_s4_suppst4.xlsx-Myeloid_B-pM2_B_shared_IL1
Genes (98): FLT1 CXCL8 GK NINJ1 PIK3AP1 MFSD2A ARLN ANPEP BNIP3 PLIN2 TNIP3 CLEC5A CD44 HIF1A TNFAIP6 ATP2B1 SPP1 CLEC4E TNFRSF1B IRAK2 SEC61G NDRG1 TNFSF15 CXCL2 SERPINA1 DRAM1 CSTB ATP13A3 SPHK1 BEST1 FLNA EREG MTF1 LDHA CD48 CCL3 PTGS2 FTH1 TPI1 UPP1 SLC11A1 MAP2K1 CXCL5 SLC7A11 GCH1 TNIP1 BNIP3L C1orf122 SDC2 AK4 CCL20 ITGB8 PTPN12 BCAT1 GSTO1 BCL2A1 SLC16A10 CCL4 MT2A CD300E IL1B KYNU TLR2 COXFA4L3 IL1R1 GAPDH ALDOA WTAP FCER1G SOD2 SLC39A8 SERPINB9 MIF IL1A CXCL3 CCL3L1 ERO1A PGK1 PDE4DIP VCAN PNRC1 HK2 RAB13 S100A10 SLC25A37 SLCO4A1 ANXA5 INHBA SLC2A3 PLAUR FNDC3B EPB41L3 TIMP1 IL1RN SLAMF9 PID1 NT5E MCEMP1

Column: cd-23-0857_table_s4_suppst4.xlsx-Myeloid_B-pM3_B_shared_cDC
Genes (100): COTL1 RPS16 GPAT3 CST3 RPS13 CD74 NRARP NAPSA RPS18 RPLP0 RPS3A RPL7A RPL13 HLA-DRA WDFY4 HLA-DPA1 PKIB RPL18 RPL27 NME2 CFL1 RPL18A HLA-DQA1 RPL30 RPL29 HLA-DPB1 RPS9 HLA-DQB1 RPS19 CPVL RPS24 RPSA PSME2 SAMHD1 CD1E ARPC1B LCP1 ACTG1 RPL14 RPL6 PTP4A2 SNX3 FAM110A RPL5 PFN1 RPS3 MACROH2A1 RPS14 RPL10A RPL26 RPS2 RPS21 BCL3 APRT RPS23 RPL11 RPL4 RPS15 PYCARD RPL10 RPS11 EEF1B2 GLIPR1 EEF1G FAU CORO1A GDI2 RPS12 BTF3 RPS7 JAML ACTB RPS5 HLA-DRB5 RPL15 HIC1 C1QBP LGALS2 CD1C RPLP2 RPS4X CLEC10A PRELID1 AVPI1 CNN2 RPL8 TMSB4X HLA-DRB1 RPS15A RPL22 SPINT2 PLAC8 RPL19 RPS8 RPL23A RPL32 RPL28 RPL3 ASB2 RPS6

Column: cd-23-0857_table_s4_suppst4.xlsx-Myeloid_B-pM4_B_shared_mast
Genes (98): IL33R SLC45A3 NDFIP2 CTSW STXBP6 MAOB TPSD1 ANXA1 P2RX1 CLU TESPA1 DNAJA1 HS6ST1 GMPR CADPS LMNA MYADM LAPTM4A EGR1 ARHGEF6 HPGDS RHOBTB3 FOXP1 TENT5A JUN SIGLEC6 HPGD TPSB2 AHNAK ST8SIA6 RAC2 PTGS1 SYTL2 ATP6V0A2 IDS ENPP3 ABCC4 EMID1 BTG2 SVOPL FER DLC1 TPSAB1 BACE2 PALM2AKAP2 LTC4S ALOX5 ACSL4 SLC18A2 MLPH HDC RGS13 RHEX ZNRF1 CPA3 TNIK CAVIN2 NTRK1 SLC24A3 PLAT GRAP2 HEG1 MAST4 ARMH1 CNRIP1 LIF CALB2 LAX1 ADAM12 ADRB2 SMYD3 KIT NR4A1 INTS6 DUSP10 WASHC1 SKAP1 RAB27B DUSP6 NSMCE1 GCSAML VWA5A CD82 LEO1 FOSB NFKBIZ RSRP1 COL18A1 MS4A2 CD69 BTK PBX1 ITM2A KLRG1 LAT GATA2 AHR PPP1R15A

Column: cd-23-0857_table_s4_suppst4.xlsx-Myeloid_B-pM5_B_shared_neutrophil
Genes (83): TMEM71 KLF2 NFKBIZ IFITM3 SELL ZFP36 NFKBIA TRIM25 SOCS3 GCA FPR2 PELI1 IFIT2 TNFRSF10C IVNS1ABP LITAF XPO6 PFKFB3 HCAR3 CXCR2 IRF1 PLAU PLEK G0S2 ACSL1 IFIT3 FFAR2 MXD1 CMTM2 CXCL8 S100P OSM VMP1 RNF19B VPS9D1 TAGAP CXCR1 ADGRG3 SLC25A37 VNN2 NAMPT ZFP36L1 IFITM2 CSF3R IFITM1 MNDA CYP4F3 TREM1 SORL1 MME CD55 LIMK2 PDE4B LCP2 HCAR2 KCNJ15 PGS1 IL1R2 SAT1 RGL4 RHOH NFIL3 IL1RN MX2 H3-3B ALDH1A2 ALPL BCL2A1 PROK2 GTPBP1 RNF149 TRIB1 ADM FPR1 SMCHD1 PPIF AQP9 S100A8 RSAD2 FCGR3B CDA S100A9 S100A12

Column: cd-23-0857_table_s4_suppst4.xlsx-Myeloid_B-pM6_B_shared_pDC
Genes (93): PTCRA KCNK10 LRRC26 TRAF4 EZR SCAMP5 NLRP7 DRD4 FCHSD2 APP PPP1R14B CLIC3 SEC61B SLC35F3 CYFIP2 BCL11A PLD4 MZB1 LDLRAD4 TCF4 AJAP1 IRF7 CYB561A3 SHD IRF4 LILRA4 TMIGD2 POLB PTPRCAP HERPUD1 RAB11FIP1 C12orf75 CRYM HSP90B1 LTB EPHB1 TPM2 RGS7 SPIB CPLX1 CD2AP PHEX NIBAN3 P2RY6 SLC15A4 CXCR3 IL3RA SIDT1 LIME1 ZBTB18 VASH2 PTGDS ZFAT PLXNA4 SELL SMPD3 NR3C1 JCHAIN TCL1A SERPINF1 TTC24 TSPAN13 OPN3 PMEPA1 ITM2C AZIN2 KRT5 PPM1K UGCG PTPRS MMRN1 SLC32A1 CCDC50 FUZ MYMX DERL3 WNT10A LTK SLC20A1 GZMB PLP2 GAS6 PACSIN1 MAP1A CIB2 TLR9 SCT CLEC4C SEL1L3 AEBP1 CDH1 EGLN3 SLA2

Column: cd-23-0857_table_s4_suppst4.xlsx-Myeloid_B-pM7_B_shared_proliferation
Genes (99): ARHGAP11A H2AZ1 CCNB2 CENPE CIT NDC80 CENPK GTSE1 CARHSP1 CCNA2 FEN1 KIFC1 RPA3 RRM1 CDKN3 SMC2 DTYMK H4C3 NEK2 NUSAP1 CDCA2 NCAPH CCNB1 TOP2A SIVA1 RAD51AP1 FOXM1 HMGB1 KNL1 CDCA8 CKS1B CLSPN TROAP HMMR MND1 PCLAF CENPA PHF19 NUF2 TYMS CENPW PKMYT1 KIF23 CKAP2L DLGAP5 CENPM DYNC2I2 ATAD2 DIAPH3 IDH2 TPX2 GGH DUT HMGN2 TMEM106C ZWINT SPC25 DHFR MKI67 STMN1 CEP55 PLK1 HMGB2 MCM7 ANLN SHCBP1 TUBB NCAPG UBE2C KIF2C ESCO2 AURKB PCNA MAD2L1 PRC1 CDK1 TCF19 RRM2 KIF11 MYBL2 TUBA1B KIF4A UBE2T TK1 UHRF1 CENPF TMPO CDCA5 ASF1B RANBP1 ORC6 BIRC5 CDC20 H2AZ2 NCAPD2 ASPM CDCA3 FANCI RACGAP1

Column: cd-23-0857_table_s4_suppst4.xlsx-Myeloid_B-pM8_B_shared_mregDC
Genes (100): SIRAL2 TBC1D4 CD40 NMRK1 KIF2A MARCKSL1 RHOF CDKN1A ALDH2 EEF1A1 BACC1 SLCO5A1 NRP2 RAB30 SLC5A6 SYNPO PRRG4 INSM1 ACTB ACHE GPX4 PLEKHG1 NAA25 RAB8B KDM2B MGLL FLT3 TVP23A GPR157 SPRED2 LY75 CD200 CCL22 PPA1 TXN MYO1G ANXA6 SIAH2 SINHCAF CERS6 STK4 CCDC28B ARHGAP10 NUB1 ANKRD33B FNBP1 DSG2 CYB5A RAB9A PTPN1 TSPAN33 CCR7 BIRC3 SYNGR2 BASP1 MAP3K14 CD70 RAMP1 KCNN1 HLA-DOB LIMCH1 DAPP1 TBC1D8 CD86 CEP350 CD83 GCSAM CLIC2 TMSB10 IDO1 ADORA2A IL15 RASSF4 TRAFD1 HMSD EBI3 FSCN1 RPS27L CSF2RA TRIP10 AOC1 CDK2 NDE1 RFTN1 GRSF1 YWHAQ POGLUT1 IL32 RELB MREG LAD1 BMAL2 PLAAT3 CCL19 LSP1 LAMP3 DUSP5 OSTF1 CRIP1 CST7

Column: cd-23-0857_table_s4_suppst4.xlsx-Myeloid_B-pM9_B_shared_C1Q_macs
Genes (100): EPHX1 CTSA CYBA TMEM37 DNASE2 ATP6V1F PRDX1 APOC1 FUCA1 C1QB CTSC SLC40A1 GAA LAIR1 DPP7 LGMN MERTK CTSS IGSF6 MFSD1 C3AR1 LAMP1 PSAP CTSL IDH1 IFI30 GLMP NPC2 CTSB HEXA BCAP31 ASAH1 CD68 A2M LGALS3BP MSR1 HLA-DMA GRN CD81 AKR1B1 FTL MS4A4A LGALS3 NPL LAMP2 DAB2 AKR1A1 TCN2 PMP22 SLCO2B1 SELENOP LAPTM5 CTSZ PLTP FOLR2 RNF130 UNC93B1 KCNMA1 MGST3 ABHD12 TTYH3 GPNMB GAL3ST4 TIMP2 LRPAP1 C1QA ITM2B LY96 MS4A6A ADAMDEC1 CFD STAB1 HLA-DMB CREG1 PLD3 TMEM176A MPP1 HEXB LIPA GM2A SCPEP1 ATP6V0C ACP2 SCARB2 CAPG TSPAN4 C1QC CD163 TREM2 CTSD LILRB4 TYROBP CD63 TMEM176B FCGRT MS4A7 C2 PLA2G7 APOE BRI3

Column: cd-23-0857_table_s4_suppst4.xlsx-Myeloid_F1-pM1_FU1_shared
Genes (96): GPAT4 AMPD3 BZW1 PIK3AP1 SDC2 MT2A TIMP1 EREG SH3BP5 SNAPC1 ENO2 PIK3CB KDM7A C1orf122 CXCL5 NGLY1 ABHD17C ITGB8 EPB41L3 PLIN2 BCAT1 METTL9 IL1R1 PGK1 BAG3 HK2 HSPB1 MIF CSTB SLC2A1 GNA15 BNIP3L RAB13 SLAMF9 CDCP1 TM4SF1 SLCO4A1 TPI1 SLC11A1 TNFRSF1B ALDOA GPI RIOK3 TNS1 BTG1 HILPDA NAMPT ARLN VEGFA AK4 SAP30 CEMIP MSANTD3 FLT1 GAPDH HSPH1 ENO1 FAM162A ERGIC1 NT5E DLL1 P4HA1 IL1RN MET ANXA5 NINJ1 SLC7A11 LDHA ANPEP BCKDK ERO1A PTTG1IP CA12 NDRG1 IRAK3 VCAN SLC16A10 CLEC5A FTH1 DNAJB1 ALDOC BNIP3 UPP1 INSIG2 FAM124A MPZL1 PID1 CD44 ZNF395 BASP1 MAMLD1 MXI1 TNIP1 ATP13A3 VKORC1 SLC2A3

Column: cd-23-0857_table_s4_suppst4.xlsx-Myeloid_F1-pM2_FU1_shared_proliferation
Genes (97): PLK1 TTK STMN1 ZWINT TYMS HMMR KLRC4 NUSAP1 MKI67 SHCBP1 PCLAF MELK KIF22 GTSE1 PTTG1 CDKN3 TUBB GPSM2 PARPBP HMGN2 DTYMK BUB1B TOP2A KNSTRN ARHGAP11A KPNA2 H1-5 MAD2L1 SGO1 CDCA2 TK1 KIF11 CIT CKS1B CKAP2 FOXM1 HMGB1 KIFC1 NCAPH DEPDC1 KIF23 ARHGEF39 KIF20A CKAP2L CENPM HJURP PRC1 HMGB2 H2AZ2 NUCKS1 NUF2 CDCA8 ASPM CENPK CDK1 RACGAP1 BIRC5 CDC25B TPX2 TMPO PHF19 CDCA3 BUB1 UBE2C OIP5 TROAP NDC80 KIF2C KIF4A ARL6IP1 TMEM106C CCNB1 SPC25 CENPA SGO2 DLGAP5 AURKB TLCD3B SKA1 TUBA1B GGH CENPF CEP55 CENPE KIF15 KNL1 CCNA2 HMGB3 ANLN CDC20 KIF14 PIMREG NEK2 CDKN2C NCAPD2 NCAPG CCNB2

Column: cd-23-0857_table_s4_suppst4.xlsx-Myeloid_F1-pM3_FU1_shared_C1Q_macs
Genes (99): LGMN OLFML3 CD68 ATP6V0D2 ABHD12 HEXA ACP5 LILRB5 SLC7A8 MERTK PLTP ME1 RNF130 MFSD1 EPHX1 ALDH1A1 CTSC ITGB5 CD81 HEXB ITM2B FABP3 CD209 CREG1 DAB2 CCDC152 ZNF331 MS4A6A TSPAN4 MAN2B1 APOE LAMP2 C1QC C1QB CD163L1 SERPINF1 PSAP AKR1B1 A2M CTSF MAF GSTM4 ABCC5 GPR34 LGALS3BP CFD LYZ TCN2 TMEM37 FCGRT ASAH1 DNASE2 CRYL1 PLD3 STAB1 GPNMB SLC2A8 DPP7 RNASET2 AP1B1 ADA2 CTSZ SCPEP1 QPRT LIPA UNC93B1 CTSD C2 SCARB1 IGF1 SELENOP RNASE6 NPC2 CTSS FOLR2 ADAMDEC1 RARRES1 C1QA SLC46A1 MGST2 MS4A4A GAA HLA-DMA CTSA FUCA1 ADAP2 WWP1 GAL3ST4 TIMP2 GRN CSF1R SDS SDC3 TMEM176B HLA-DMB SLC40A1 KCNMA1 DNAJC5B SLCO2B1

Column: cd-23-0857_table_s4_suppst4.xlsx-Myeloid_F1-pM4_FU1_shared_pDC
Genes (96): LILRA4 PHEX C12orf75 IRF7 PTPRCAP TTC24 SOX4 SEPTIN1 ZFAT CLEC4C SMPD3 HERPUD1 EPHA2 FCHSD2 EZR SCT LIME1 TPM2 PLVAP FUZ CARD11 ST6GALNAC4 SLC12A3 VASH2 UGCG GZMB TSPAN13 CLIC3 RUBCN SPN MMP23B NPTX2 PPP1R16B SCAMP5 SEL1L3 USP9Y PLD4 SLA2 LRRC26 SEC61B LTB SPIB PLXNA4 ITM2C TSEN54 LDLRAD4 MZB1 PROC POLB IRF4 NEK8 TLR9 DRD4 PTPRS SIDT1 AZIN2 INPP4A AEBP1 RAB11FIP1 SEMA7A LTK IGLON5 CUX2 CIB2 KRT5 MAP1A P2RY6 PLP2 NOPCHAP1 PPP1R14B GAS6 DERL3 RGS7 CHAF1A PTCRA OPN3 APP CD2AP CDH1 CYFIP2 SPON2 PACSIN1 TRAF4 SLC15A4 CXCR3 SHD EGLN3 NR3C1 BCL11A CPLX1 WNT10A NIBAN3 IL3RA SLC32A1 TCF4 FHIP1A

Column: cd-23-0857_table_s4_suppst4.xlsx-Myeloid_F1-pM5_FU1_unique
Genes (80): CD86 PLAAT3 CXCR5 SERPINE2 RIMS2 CCL19 NXPH3 ZFPM2 ADORA2A MAOA PTP4A1 PERP RNF115 NXN ZNF280B SLC16A14 STRA6 SYNPO OXTR STMN1 PDCD5 FSD1L ISLR L3MBTL4 PDCD1LG2 NECTIN2 HDGFL3 CCR7 SOCS2 PTGES3L EPDR1 HMSD CCDC50 CABP1 CCDC73 DLL4 CYTIP LIMCH1 FZD9 ADIRF RHOV PRAME CD70 YWHAQ KCNQ4 SLCO5A1 CD40 MGLL ZCCHC18 EAF2 NUB1 RAB23 CCDC33 CYP7B1 CCL22 EBI3 RAB8B SERPINB7 CFLAR CRIP1 EXTL1 TREML1 KCNN1 CD200 NRG2 CFAP91 EMX1 SLC9A9 CKB TMCC2 HMGN3 DAAM1 CASTOR1 CITED4 B4GALT6 SEPTIN11 ANO9 ENPP4 SEMA7A SCML2

Column: cd-23-0857_table_s4_suppst4.xlsx-Myeloid_F1-contaminant
Genes (77): ITGA3 FIBCD1 PHETA1 C1orf198 SGSM3 AKAP6 CA5A PIEZO1 ANGPTL2 AK5 COL18A1 NDUFS8 COL6A1 SLC25A4 DNM1 CSF1R FAM3B CLIC6 STEAP2 CTSK B3GNT3 GPC1 LAG3 PTN ADAMTS4 RUFY4 VWA2 TACC2 RFTN2 HTRA3 PDLIM4 SLC9B2 BCAR1 FTCD LNX1 NHLRC3 VWA1 PPIC YIPF7 TCIRG1 SDC1 FMO1 SUFU TEAD4 PLXNB3 PAGE2 ACP5 COL6A3 IFI27 MGAT5 WWC1 SSC5D ANPEP HSPB7 JDP2 RIMS3 COL6A2 REM1 CFI SPARC THOP1 MYO1D SLC37A2 PLXNA2 ITGB3 MYO1B CBLB C5 S100A4 SP6 TOM1L1 ME3 MMP9 S100A3 DGKI COL27A1 B3GNT6

Column: cd-23-0857_table_s4_suppst4.xlsx-Myeloid_F1-pM7_FU1_shared_neutrophil
Genes (89): FCGR2A P2RY13 SP110 TNFRSF10C CXCR1 LIMK2 XPO6 IFITM2 PROK2 TNFRSF1A SELL LITAF MBOAT7 TMEM154 LCP2 CSF3R HCAR2 ZDHHC18 CD55 TLR1 LRG1 YPEL3 ZBP1 CDA FCGR3A S100A9 TMEM140 CEACAM3 HLA-E GCA MX2 ANP32A IFIT2 ADGRG3 G0S2 LRRK2 KCNJ15 TRIM25 SOCS3 TAGAP IRF1 PDE4B H2AC6 R3HDM4 SMCHD1 CYP4F3 CSF2RB PLEK RNF149 S100P USP10 KCNJ2 HCAR3 NCF1 RHOH SORL1 IFITM3 MSRB1 BCL6 HSH2D ABTB1 IFITM1 IFIT1 ICAM3 IFI16 IFIT3 RNF24 CMTM2 MME RIPOR2 CXCR2 S100A8 EVI2B FPR1 FAM8A1 SLC25A37 FFAR2 CREB5 ALPL SHISA5 FCGR3B OSM MNDA CASS4 CLEC2B MMP25 VNN2 FPR2 RSAD2

Column: cd-23-0857_table_s4_suppst4.xlsx-Myeloid_F1-pM8_FU1_shared_CLEC9A_XCR1_DC
Genes (85): KCND3 PLEKHG4B KIF16B CYP3A4 CLNK CCND1 ASB2 DNASE1L3 THRB TMEM14A NALCN RAB7B HLA-DQB1 MPEG1 CD74 CDK2AP1 SLC24A4 TMSB4X HDAC9 HLA-DOB PAK3 NYAP2 G3BP2 HLA-DRB1 TACSTD2 NKAIN4 MAP4K1 CLCN4 LGALS2 GPR31 PPT1 CLEC9A CNGA4 CPNE3 C1orf54 IRF8 TAP2 VCAM1 ASIC2 SHTN1 ENPP1 HLA-DPB1 VAC14 GNAO1 HTR3A SNX3 HLA-DRA HLA-DPA1 SNX22 DBN1 CST3 FLT3 ENSA FBXO27 BTLA ZNF366 SERPINF2 PLCD1 WDFY4 PPM1J FBXO17 FAM135A DENND1B RFPL4A NET1 CDH2 CYP2E1 HLA-DQA1 TCERG1L SOX7 XCR1 PPY KCNC1 CPVL CAMK2D SEPTIN3 NAPSA HLA-DRB5 PCDHA9 GCSAM DPF1 NAAA CADM1 CCSER1 FKBP1B

Column: cd-23-0857_table_s4_suppst4.xlsx-Myeloid_F1-contaminant_1
Genes (54): DDX11 EFCAB12 ZNF280B HLF EYA2 MT1HL1 CNKSR1 MLANA RABAC1 TSHR TNFRSF17 MEF2B POU2AF1 PRRG2 FCRL5 PSMG3 KCNJ11 HID1 CEACAM6 RLN2 CHPF JCHAIN IGSF22 HDHD3 PRDX4 H4C3 CTLA4 C12orf60 NEK5 TENT5C COL4A3 NLRP7 KCNK9 GCSH SOX12 FBXO16 CD27 DERL3 NUP210 TIGIT SAMD3 LIME1 PLPP5 GZMH CD3G FKBP11 SDC1 MZB1 PHGDH TXNDC5 CD3E SEC11C ERLEC1 LMTK3

Column: cd-23-0857_table_s4_suppst4.xlsx-Myeloid_F1-pM10_FU1_shared_inflammatory
Genes (94): CCL3L1 TNIP1 CXCL3 SLAMF1 SLAMF7 SLC39A8 ADORA2A IL6 MARCKS CD44 CLEC4E NFKB1 G0S2 WTAP XBP1 CCL3 IER3 PIM3 DRAM1 ARFGAP3 GNG2 KYNU PNRC1 REL RNF144B NDUFV2 NINJ1 NFKBIA DNAJC3 SLC2A6 IRAK2 INHBA IL27 MFSD2A RIPK2 NBN SNX10 GBP3 DNAAF1 GCH1 ANXA5 CCL4 BCL2A1 FNDC3B ANKRD12 GBP5 SERPINB9 P2RX7 CCL20 RAP2C CCL4L2 CD83 RAPGEF2 FLT1 STK26 TRAF1 CXCL1 GK ELOVL7 EIF1B CFLAR ARL8B IDO1 PSTPIP2 PLAUR AK4 HIVEP2 IL23A ACSL1 PTGS2 TNF TNFAIP3 SDC4 SOD2 COXFA4L3 ATP2B1 TNFAIP6 TNIP3 TNFAIP2 PDE4DIP CLIC4 TNFAIP8 CXCL8 STAT4 GBP1 IL1B F3 MCOLN2 IL1A CCRL2 NFE2L2 PLEK HS3ST3B1 CXCL2

Column: cd-23-0857_table_s4_suppst4.xlsx-Myeloid_F1-pM11_FU1_shared_mast
Genes (97): LMNA EPB41L1 LEO1 PALM2AKAP2 RHOBTB3 MAPK1 AGAP1 COL18A1 CD22 VWA5A PBX1 FOXP1 FER PAQR5 FOSB RAB27B NSMCE1 TPSAB1 LTC4S HPGDS MAST4 EMID1 GCSAML HPGD MLPH LAPTM4A C12orf57 KCNH2 SLC18A2 CD82 TPSB2 PTGS1 GATA2 MAOB CLU RHEX GMPR LIF ST8SIA6 NTRK1 SYTL2 BACE2 HDC TNIK TIMP3 CALB2 MEIS2 CAVIN2 IL18R1 KLRG1 SLC24A3 ADRB2 BMP2K CAVIN1 TPSD1 CTTNBP2 LAT KIT GRAP2 STXBP6 ABCC4 WASHC1 INTS6 LAX1 CNRIP1 HS6ST1 P2RX1 SIGLEC6 BTK MS4A2 ITM2A JUN TENT5A CTSW CDK15 PLAT CADPS RGS13 IL33R ARHGEF6 CPA3 SMYD3 SLC45A3 ANXA1 LMO4 IDS AHR ATP6V0A2 ENPP3 NDFIP2 TESPA1 ACSL4 SKAP1 DLC1 NR4A1 MYADM SVOPL

Column: cd-23-0857_table_s4_suppst4.xlsx-Myeloid_F1-contaminant_2
Genes (69): CBLC GRK1 CALML3 EPN3 AJUBA MYCN RAD51AP2 TFF3 CLRN3 MATN2 CARD10 PLA2G2A COCH ITGA6 SP5 PHGR1 LCN2 CA8 KRT8 HNF4A LARGE2 MID1 SULF1 CCNI2 KLHL32 HNF4G ZIC2 YBX2 MISP ELF3 ENOX1 SLC5A1 TNK1 NOX1 CT83 AADAT PPP1R1B SAA2 POF1B TSPAN12 CCL25 GRHL2 LCN15 KRT18 BTNL9 VSNL1 PKP3 NUP62CL SERPINB10 CLDN4 LGR5 MST1R CDX1 ERN2 HNF1B PBK PLPPR1 PACSIN3 SOWAHA REEP1 HOXA13 GLB1L2 DNAH6 HNF1A TRIM31 CKMT1B EPS8L3 DPEP1 RNF128

Column: cd-23-0857_table_s4_suppst4.xlsx-Myeloid_F1-pM13_FU1_shared_FCN1_CXCL10_11
Genes (96): CD300E DENND5A ACOD1 PLAAT4 STAT2 ATG3 PARP14 HSPA6 IFI44L ATP13A3 HSPH1 UBE2D3 S100A4 GBP5 MRPL18 HSPE1 LAP3 RBMS1 HSPA1A PSMB9 HSP90AA1 KCTD12 MCUB APOBEC3A YBX3 NLRP3 GCH1 TGFB1 RASGEF1B RNF213 EPSTI1 EMP1 NAF1 APOL3 DNAJB1 S100A9 VAMP5 PRELID1 CXCL9 IL31RA ISG15 UPP1 UBE2L6 LACTB TAP1 DNAJA1 TYMP TMEM54 IRF7 SLC7A5 APOL6 LYZ TNFAIP2 GBP4 ISG20 FCN1 PSMA4 SAMD4A TIMP1 DNAJA4 CCL2 KDM6B CHORDC1 BAZ1A PNP STX11 CDKN1A RNF19B CALHM6 SSB S100A12 LCP2 PRNP TOP1 BAG3 ZC3H12A IFI35 GBP1 CXCL11 GOLM1 HSPA1B IFIH1 WARS1 DSE AIF1 OAS2 RPS9 SNAI1 CXCL10 RPS16 SECTM1 CGAS ARID5A DEFB1 ARAP2 RPL38

Column: cd-23-0857_table_s4_suppst4.xlsx-Myeloid_F1-pM14_FU1_shared_metallothioneins
Genes (99): PTPRE SLC7A11 MT1H ATP6V0B CTSH SELENOM PRDX1 CLEC4E ANXA2 PGD FCER1G PDPN CALHM6 TNFSF13 S100A10 RABAC1 PAPSS1 EMP3 SNX10 CYBB SEM1 SH3BGRL3 TMEM176B MYL6 DHRS4L2 RRAS CYBA PSMB6 CD14 MT1E CTSB TMEM176A IL7R FTH1 FPR3 ATOX1 IFI30 IFI27L2 CALR CTSC ATP6V1F SELENOW OLFML2B ARID5B GGT5 MT1M NICOL1 CD163 BACC1 MSC GPX4 SLAMF8 MT2A SNX8 PLA2G7 AP2S1 PSMB2 CTSL JOSD2 GSTO1 CCL18 SERPING1 SLC31A2 NKG7 MMP14 MMP12 UBL5 GLRX PILRA CLIC1 ACP2 KRTCAP2 MMP10 MT1F S100A6 TMEM50A SQOR ATP5F1E MT1X SDF2L1 VAMP5 LHFPL2 TALDO1 GLIPR2 TYMP SELENOS NRP1 SCARB2 RAB5IF NR1H3 S100A11 TYROBP SH3PXD2B RGL1 STAT1 MT1G CALM1 LILRB4 PSME2

Column: cd-23-0857_table_s4_suppst4.xlsx-Myeloid_F1-pM15_FU1_TREM2
Genes (99): FBP1 DHRS3 NUPR1 ATP6V1F BCAP31 LGALS1 KIAA0930 NOP10 DNASE2B CD81 NPC2 CD9 GRN VSIG4 FAM20C LYSET CHCHD6 MATK CHI3L1 SH3BGRL3 CSTB PSAP GPNMB APOC1 GALNT12 LGALS3 CD63 SNTB1 VAT1 COLEC12 ATP5MC3 PLA2G15 BBLN CD99 RMDN3 VEGFB TREM2 CD68 MFSD12 RRAGD HAMP FTL SLC29A3 CAPG USF2 ASAH1 APLP2 CTSA CIAO2A YBX1 SPP1 NPL CTSB CD52 TSPO FDX1 LRPAP1 APOE DBI BLVRB CYP27A1 LIPA PPARG HSD17B14 BRI3 ATP6V0D1 OTOA ANXA2 CHCHD10 GM2A MCRIP2 UROD ACOT2 TOMM40 LPL DHCR24 SPARC PLPP3 MGST3 LTA4H TM4SF19 HAGHL CTSD HM13 RBP4 SLC38A6 FABP5 NDUFB9 GCHFR GUSB MDH1 KCNJ5 CALM3 MSR1 GALM RAB42 GLMP TIMP2 SNX24

Column: cd-23-0857_table_s4_suppst4.xlsx-Myeloid_F1-contaminant_3
Genes (80): H4C6 MCM7 VSTM4 HELLS TNFRSF25 ZC3H12D ZNF367 TNFRSF4 H3C2 TOX2 GPR19 LCK TYMS ANKS1B MYBL2 TRIB2 IL21R H2AC17 TRIP13 PCNA CLSPN GINS2 CD7 PKMYT1 ESCO2 IL12RB2 TP73 PCP2 LAIR2 RAD54L PTPRCAP MCM2 FOXP3 FAAH2 POPDC1 FAM111B CD3D GMNN MCM3 H2AC12 TMEM106C BCL11B E2F1 H2AC16 IL26 H4C3 HLF PCLAF CD3E H3C3 CDCA5 CDT1 CD3G H1-4 CD28 COL5A3 IL32 RAD54B PKHD1 CTLA4 MCM6 EFCAB8 PYHIN1 H3C8 RRM2 DUT MCM10 RANBP1 ABLIM2 UBE2T CD27 CD2 TICRR H3C7 IL2RB RORA H2AC13 PRDX2 SGSM1 MKI67

Column: cd-23-0857_table_s4_suppst4.xlsx-Myeloid_F1-pM17_FU1_shared_mregDC
Genes (100): STK4 PLEKHG1 CLIC2 ENPP4 SYNGR2 RPS27L MREG TRAFD1 CYB5A RELB SLCO5A1 TSPAN33 TNFRSF11A EEF1A1 LY75 NCCRP1 ACHE CRLF2 CD83 PRRG4 FYTTD1 MARCKSL1 EBF4 NUB1 POGLUT1 RAB30 KCNN1 LSP1 BIRC3 SINHCAF SLC22A23 NMRK1 FSCN1 GPR157 RAB5B CDK2 GPR183 HMSD CCL19 MAP3K14 NDE1 YWHAQ CST7 MALT1 CSF2RA GRSF1 TBC1D4 CCR7 RFTN1 ANXA6 RAB9A S1PR1 ACTB EBI3 ALDH2 PTGIR LAMP3 PPP1R14A TBC1D8 CERS6 AOC1 NAA25 RUBCN CDKN1A KIF2A TXN TRIP10 CD70 DUSP5 P2RY10 RAMP1 CALCRL PPA1 ZBTB10 INSM1 TVP23A RASSF4 GLS CRIP1 GPR137B KDM2B RHOF ZC3H7B IL15 FLT3 LAD1 FNBP1 ANKRD33B OSTF1 CD86 CCL22 MYO1G CEP350 PDCL3 DAPP1 SYNPO SIAH2 RAB29 SPRED2 MRTFA
